Gene lists read by software from the paper's tables and supplementary files (Rummagene). Names were converted to human gene symbols, whatever the organism studied; row order is not kept.

Genes (6): ITGA2, ITGA3, ITGA6, ITGAV, ITGB1, ITGB4
Column: sciadv.ady0041.nxml-Table_1-Gene_name

Paper: PMC12757053
